Paper: PMC8150105
Gene lists read by software from the paper's tables and supplementary files (Rummagene). Names were converted to human gene symbols, whatever the organism studied; row order is not kept.

Column: SC-011-C9SC04336E-s002.xlsx-Predicted_Drug-Target_Network-Target_Name
Genes (1127): A2M AAK1 ABAT ABCA1 ABCB1 ABCB11 ABCC1 ABCC2 ABCC3 ABCC4 ABCC8 ABCC9 ABCD1 ABCG1 ABCG2 ABHD12 ABL1 ABL2 ACAT2 ACE ACE2 ACHE ACP3 ACSS2 ACTA1 ACVR1 ACVR1B ACVR2A ACVR2B ACVRL1 ADA ADAM10 ADAM12 ADAMTS4 ADCY2 ADCY5 ADH4 ADK ADORA1 ADORA2A ADRA1A ADRA1B ADRA2A ADRA2B ADRA2C ADRB1 ADRB2 ADRB3 ADSS1 ADSS2 AGL AGTR1 AGTR2 AHCY AHR AKR1B1 AKR1B10 AKR1C1 AKR1C3 AKR1C4 AKT1 AKT2 AKT3 ALB ALDH1A1 ALDH1A2 ALDH2 ALDH3A1 ALDH9A1 ALK ALOX12 ALOX15 ALOX5 ALOX5AP ALPP AMY1A ANXA2 AOC3 AOX1 APAF1 APEX1 APOE APP APRT AQP1 AR ARAF ASIC1 ASIC2 ASRGL1 ATIC ATOX1 ATP2A1 ATP8A1 AURKA AURKB AURKC AVPR1A AVPR2 AXIN1 AXL AZU1 BACE1 BCHE BCL2 BDKRB2 BLK BLM BMP1 BMPR1A BMPR1B BMPR2 BMX BRAF BRD4 BRSK1 BRSK2 BST1 BTK C1R CA1 CA10 CA2 CA4 CA6 CACNA1A CACNA1B CACNA1C CACNA1D CACNA1F CACNA1G CACNA1H CACNA1I CACNA1S CACNA2D1 CACNA2D2 CACNA2D3 CACNB2 CACNB3 CACNB4 CALCR CALM1 CALR CAMK2A CAMK2B CAMK2D CAMK2G CAMK4 CAMKK1 CAMKK2 CAPNS1 CASK CASP1 CASP2 CASP3 CASP7 CAST CATSPER1 CATSPER2 CATSPER3 CATSPER4 CBR1 CCL2 CCNA2 CCNB1 CCND1 CCR1 CCR2 CCR4 CCR5 CCR8 CD2 CD3D CD3E CD3G CD4 CDC25B CDC42BPA CDC42BPB CDC42BPG CDC7 CDK1 CDK11A CDK11B CDK13 CDK14 CDK16 CDK2 CDK4 CDK5 CDK5R1 CDK6 CDK7 CDK8 CDK9 CDKL2 CDKL5 CELA1 CES1 CES2 CFB CFTR CHEK1 CHEK2 CHRFAM7A CHRM1 CHRM2 CHRM3 CHRM5 CHRNA10 CHRNA2 CHRNA3 CHRNA4 CHRNA5 CHRNA6 CHRNA7 CHRNA9 CHRNB2 CHRNB3 CHRNB4 CHRNE CHUK CILK1 CIT CLK2 CLK3 CMA1 CNR1 COXFA4 CPB1 CREB1 CRH CSF1R CSF2RA CSF2RB CSF3R CSK CSNK1A1 CSNK1A1L CSNK1D CSNK1E CSNK1G1 CSNK1G2 CSNK1G3 CSNK2A1 CSNK2A2 CTBP1 CTH CTNNB1 CTRB1 CTSA CTSB CTSG CTSH CTSK CTSL CXCL8 CXCR1 CXCR4 CYB5R3 CYP19A1 CYP2A6 CYP51A1 CYSLTR1 CYSLTR2 DAGLA DAGLB DAO DAPK1 DAPK2 DAPK3 DBH DBNL DCK DCLK1 DDC DDR1 DDR2 DDX6 DGKD DHCR7 DHFR DHODH DLK1 DMPK DNMT1 DPP4 DPP8 DRD1 DRD2 DRD3 DRD4 DRD5 DYRK1A DYRK2 DYRK3 EBP ECE2 EDNRA EDNRB EGF EGFR EGLN2 EIF2AK2 EIF2AK4 EIF4E ELANE ELOVL4 ENO1 ENPEP EPAS1 EPHA1 EPHA2 EPHA3 EPHA4 EPHA5 EPHA6 EPHA7 EPHA8 EPHB1 EPHB2 EPHB3 EPHB4 EPHB6 EPHX2 ERBB2 ERBB3 ERBB4 ERN1 ESD ESR1 ESR2 ESRRA ESRRB ESRRG F11 F2 F2R F7 F9 FAAH FABP1 FABP2 FABP3 FABP4 FABP5 FADS1 FAP FASN FCER2 FCGR2C FDFT1 FDPS FER FES FFAR4 FGFR1 FGFR2 FGFR3 FGFR4 FGR FLT1 FLT3 FLT4 FOLR2 FOS FPGS FPR1 FRK FSHR FURIN FXYD2 FYN G6PD GAA GABBR1 GABBR2 GABRA1 GABRA2 GABRA3 GABRA4 GABRA5 GABRA6 GABRB1 GABRB2 GABRB3 GABRE GABRG1 GABRG2 GABRG3 GABRP GABRQ GABRR1 GABRR2 GABRR3 GAD2 GAPDH GBA1 GBA2 GCGR GCK GFER GGPS1 GJA1 GLI2 GLIPR2 GLP1R GLP2R GLRA1 GLRA2 GLRA3 GLRB GLRX GLS GNAS GNAT1 GNRHR GP1BA GPBAR1 GPER1 GPR132 GPR17 GPR18 GPR183 GPR35 GPR55 GPX4 GRIA1 GRIA2 GRIA3 GRIA4 GRID1 GRIK1 GRIK2 GRIK3 GRIK4 GRIK5 GRIN1 GRIN2A GRIN2B GRIN2C GRIN3A GRIN3B GRK1 GRK2 GRM1 GRM2 GRM3 GRM4 GRM5 GRM6 GRM7 GRM8 GSK3A GSK3B GSTA1 GSTP1 GSTT1 GZMB HARS1 HASPIN HCAR2 HCK HDAC1 HDAC10 HDAC11 HDAC2 HDAC3 HDAC4 HDAC5 HDAC6 HDAC7 HDAC8 HDAC9 HHEX HIF1A HIF1AN HIPK1 HIPK2 HIPK3 HK1 HLA-B HLA-DQA2 HMGCR HMOX1 HNF4A HNF4G HPGD HPN HRAS HRH1 HRH3 HRH4 HSD17B1 HSD17B10 HSP90AA1 HSP90AB1 HSPA1A HSPA8 HSPB1 HTR1A HTR1B HTR1D HTR1E HTR1F HTR2A HTR2B HTR2C HTR3A HTR3B HTR4 HTR5A HTR6 ICAM1 IDE IDH1 IDO1 IFNAR1 IFNGR1 IFNGR2 IGF1R IGFBP7 IKBKB IKBKE IL1B IL2RA IL2RB IL3RA IL6 IMPDH1 IMPDH2 INCENP INSR INSRR IRAK1 IRAK3 IRAK4 IRS1 ISG20 ITGB1 ITGB2 ITK IYD JAK1 JAK2 JAK3 JUN KAT2B KCNA1 KCNA3 KCNA5 KCNC4 KCND3 KCNH2 KCNH6 KCNH7 KCNJ1 KCNJ12 KCNJ3 KCNJ5 KCNJ6 KCNJ8 KCNK1 KCNK2 KCNK6 KCNK9 KCNMA1 KCNMB3 KCNMB4 KCNN2 KCNN3 KCNN4 KCNQ1 KCNQ2 KCNQ3 KCNQ4 KCNQ5 KDM1A KDR KIF11 KIT KLK6 KRAS L3MBTL1 LATS1 LATS2 LCK LCN2 LCT LDHA LHCGR LIG3 LIMK1 LIMK2 LRP1 LRP2 LRRK2 LTA LTA4H LTB4R LTF LTK LY96 LYN MAK MAN2C1 MAOA MAOB MAP1A MAP2 MAP2K1 MAP2K2 MAP2K3 MAP2K4 MAP2K5 MAP2K6 MAP2K7 MAP3K1 MAP3K10 MAP3K11 MAP3K12 MAP3K13 MAP3K15 MAP3K19 MAP3K2 MAP3K20 MAP3K3 MAP3K4 MAP3K7 MAP3K8 MAP3K9 MAP4K1 MAP4K2 MAP4K3 MAP4K4 MAP4K5 MAPK1 MAPK10 MAPK11 MAPK12 MAPK13 MAPK14 MAPK15 MAPK3 MAPK4 MAPK6 MAPK7 MAPK8 MAPK9 MAPKAPK2 MAPKAPK3 MAPKAPK5 MAPT MARK1 MARK2 MARK3 MARK4 MAST1 MATK MATN1 MC2R MED1 MELK MERTK MET METAP1 MGAM MGLL MIF MINK1 MKNK1 MKNK2 MMP1 MMP12 MMP13 MMP17 MMP2 MMP20 MMP24 MMP3 MMP8 MMP9 MR1 MRS2 MST1R MTNR1A MTNR1B MTOR MTTP MUSK MVK MYL12A MYLK MYLK2 MYLK3 MYO3A MYT1 NAE1 NCOA1 NCOA2 NCOR1 NDE1 NEK1 NEK11 NEK2 NEK3 NEK4 NEK6 NEK7 NEK9 NEU1 NEU3 NFKB1 NFKB2 NLK NOC2L NOS1 NOS2 NPBWR1 NPC1L1 NPM1 NPR3 NPSR1 NPY NPY1R NPY2R NR0B1 NR0B2 NR1H2 NR1H3 NR1H4 NR1I2 NR1I3 NR3C1 NR3C2 NRIP1 NRP1 NT5E NTRK1 NTRK2 NTRK3 NTSR2 NUAK1 NUAK2 NUDT9 OPLAH OPRD1 OPRK1 OPRL1 OPRM1 OXER1 OXSR1 OXTR P2RX1 P2RX3 P2RY1 P2RY11 P2RY12 P2RY2 P2RY4 PADI2 PAK1 PAK2 PAK3 PAK4 PAK5 PAK6 PCSK1 PCSK2 PCSK7 PCYT1A PDE10A PDE11A PDE1A PDE1B PDE2A PDE3B PDE4A PDE4B PDE4D PDE5A PDE6D PDE8A PDE8B PDE9A PDGFRA PDGFRB PDK1 PDK2 PDK3 PDK4 PDPK1 PDXK PFKFB1 PFKFB4 PGGT1B PGR PHGDH PHKG2 PHOSPHO1 PI4KB PIK3C2B PIK3C2G PIK3C3 PIK3CA PIK3CB PIK3CD PIK3CG PIK3R1 PIK3R2 PIM1 PIM2 PIM3 PIN1 PIP4K2B PIP4K2C PIP5K1A PIP5K1C PKIA PKM PKMYT1 PKN1 PKN2 PLA2G1B PLA2G4A PLA2G7 PLAU PLAUR PLD1 PLD2 PLK1 PLK2 PLK3 PLK4 PLOD1 PLPBP PMS2 PNLIPRP2 PNP POLA1 POLE POMC PPARA PPARD PPARG PPP2R1A PPP3CA PPP4C PRDX5 PRKAA1 PRKAA2 PRKAB1 PRKAB2 PRKACA PRKACB PRKAR1A PRKCA PRKCB PRKCD PRKCE PRKCG PRKCH PRKCI PRKCQ PRKCZ PRKD1 PRKD3 PRKDC PRKG1 PRKG2 PRKX PRLR PRNP PROC PRP4K PRPF4 PRSS1 PRSS3 PSMA2 PSMA3 PSMA4 PSMA5 PSMA6 PSMA7 PSMB1 PSMB2 PSMB4 PSMB5 PSMB6 PSMB7 PSMB8 PSMD1 PSMD14 PSMD2 PTAFR PTGDR PTGDR2 PTGER3 PTGER4 PTGFR PTGIR PTGIS PTGS1 PTGS2 PTH PTK2 PTK2B PTK6 PTPN1 PTPN6 PTPRA PTPRE PTPRS RAB9A RAC1 RAF1 RAMP1 RARA RARB RARG RB1 RBM14 RBP4 RDH12 RELA REN RET RETSAT RFXANK RHOB RIPK1 RIPK2 RIPK4 ROCK1 ROCK2 RORA RORB RORC ROS1 RPS6KA1 RPS6KA2 RPS6KA3 RPS6KA4 RPS6KA5 RPS6KA6 RPS6KB1 RRM1 RRM2 RRM2B RTN4R RXRA RXRB RXRG RYR1 S100A1 S100A13 S100A4 S100A7 S1PR1 S1PR3 S1PR4 SCN10A SCN1A SCN2A SCN3A SCN5A SCNN1A SCNN1B SCNN1D SCNN1G SCPEP1 SELE SEPSECS SERPINE1 SFRP1 SGK1 SGK3 SHC1 SHH SI SIGMAR1 SIK1 SIK2 SLC10A1 SLC15A2 SLC19A1 SLC1A1 SLC22A1 SLC22A11 SLC22A2 SLC22A3 SLC22A6 SLC22A8 SLC47A1 SLC47A2 SLC5A1 SLC5A11 SLC5A2 SLC6A1 SLC6A11 SLC6A15 SLC6A2 SLC6A3 SLC6A4 SLC7A11 SLCO1B1 SLCO1B3 SLCO2A1 SLCO2B1 SLK SMO SMPD1 SMPD4 SNAP25 SNRK SOAT1 SOD1 SRC SRD5A1 SRD5A2 SREBF2 SRMS SRPK1 SRPK2 SRPK3 SSTR1 SSTR2 SSTR5 ST14 STAT5B STK10 STK11 STK16 STK17A STK17B STK24 STK25 STK26 STK3 STK32A STK32B STK36 STK38 STK38L STK39 STK4 STS SUCLG1 SULT1A1 SULT1E1 SULT2A1 SULT2B1 SYK TAAR1 TAAR6 TACR1 TACR3 TAOK1 TAOK2 TAOK3 TAS1R2 TBK1 TBX22 TBXA2R TEC TEK TESK1 TGFBR1 TGFBR2 TGM2 TH THBD THRA THRB TIE1 TLK1 TLK2 TLR2 TLR4 TLR7 TLR8 TLR9 TNIK TNK1 TNK2 TNKS2 TNNI3K TOP1 TOP2A TPCN2 TPR TRAPPC1 TRPA1 TRPM4 TRPM8 TSPO TSSK1B TST TTK TTR TUBB TUBB2B TUBB4A TUBG1 TXK TYK2 TYMS TYR TYRO3 UAP1 UGDH ULK1 ULK2 ULK3 VAMP1 VDAC2 VDAC3 VDR VKORC1 VKORC1L1 VRK2 VWF WEE1 XDH XYLB YES1 ZAP70

Column: SC-011-C9SC04336E-s003.xlsx-Drug-target_network-Target_name_Gene_NCBI_offical_symbol
Genes (1173): A2M AADAT AAK1 ABAT ABCA1 ABCB1 ABCB11 ABCC1 ABCC2 ABCC4 ABCC5 ABCC8 ABCC9 ABCG2 ABHD12 ABHD16A ABL1 ABL2 ACACA ACACB ACADSB ACAT1 ACE ACE2 ACHE ACSL4 ACVR1 ACVR1B ADA ADGRG3 ADH1A ADH1B ADH1C ADK ADORA1 ADORA2A ADORA2B ADORA3 ADRA1A ADRA1B ADRA1D ADRA2A ADRA2B ADRA2C ADRB1 ADRB2 ADRB3 AGL AGTR1 AGTR2 AGXT AGXT2 AHR AKR1B1 AKR1C1 AKR1C2 AKR1C3 AKR1D1 AKT1 ALAS1 ALAS2 ALB ALDH1A1 ALDH1A2 ALDH1A3 ALDH2 ALK ALKBH2 ALKBH3 ALOX12 ALOX5 ALPG AMN AMY2A ANG ANKK1 ANPEP ANXA1 AOC3 AOX1 APRT AQP1 AR ASIC1 ASIC2 ASMT ATIC ATP1A1 ATP2C1 ATP5F1D ATP6V1A ATP6V1B2 AURKA AURKB AURKC AVPR1A AVPR1B AVPR2 AXL BAAT BACE1 BBOX1 BCAT1 BCAT2 BCHE BCL2 BDKRB2 BGLAP BHMT BHMT2 BLK BLM BMP2K BMPR1A BMPR1B BMPR2 BMX BRAF BRD4 BTK C8G CA1 CA10 CA11 CA12 CA13 CA14 CA2 CA3 CA4 CA5A CA5B CA6 CA7 CA8 CA9 CACNA1A CACNA1B CACNA1C CACNA1D CACNA1F CACNA1G CACNA1H CACNA1I CACNA1S CACNA2D1 CACNA2D2 CACNA2D3 CACNB1 CACNB2 CACNB3 CACNB4 CACNG1 CALM1 CALR CALY CAMK1 CAMK1D CAMK1G CAMK2A CAMK2B CAMK2D CAMK2G CAMKK1 CAMKK2 CAMLG CARTPT CASK CASP1 CASP3 CAT CATSPER1 CATSPER2 CATSPER3 CATSPER4 CBR1 CBS CCL2 CCND1 CCR2 CCR4 CDC25B CDC42BPB CDH5 CDK11A CDK11B CDK14 CDK15 CDK16 CDK2 CDK3 CDK4 CDK5 CDK7 CDKL2 CES1 CFTR CHD1 CHEK1 CHEK2 CHRFAM7A CHRM1 CHRM2 CHRM3 CHRM4 CHRM5 CHRNA10 CHRNA2 CHRNA3 CHRNA4 CHRNA5 CHRNA6 CHRNA7 CHRNA9 CHRNB2 CHRNB3 CHRNB4 CIT CLCNKA CLK1 CLK2 CLK3 CLK4 CMA1 CMPK1 CNR1 CNR2 COQ8B CPB1 CPT1A CPT2 CREB1 CRYZ CSAD CSF1R CSK CSNK1A1 CSNK1A1L CSNK1D CSNK1E CSNK2A1 CSNK2A2 CTH CTPS1 CTSB CTSF CTSK CTSL CTSS CTSV CUBN CUL9 CXCL8 CXCR1 CXCR4 CYCS CYP11B1 CYP11B2 CYP17A1 CYP19A1 CYP1A2 CYP2A6 CYP2B6 CYP2C19 CYP2C8 CYP2C9 CYP2D6 CYP3A4 CYP3A5 CYP51A1 CYSLTR1 CYSLTR2 DAGLA DAGLB DAPK1 DAPK2 DAPK3 DBH DBNL DCK DCLK1 DCLK2 DCLK3 DDC DDR1 DDR2 DECR1 DHCR7 DHFR DHODH DHRS3 DHRS4 DLK1 DMPK DNMT1 DPP4 DPP8 DPP9 DRD1 DRD2 DRD3 DRD4 DRD5 DSTYK DYRK1A DYRK1B DYRK2 EBP EBPL EDA EDNRA EDNRB EGF EGFR EGLN1 EGLN2 EGLN3 EIF2AK1 EIF2AK2 EIF2AK4 ELN ENPP1 EPHA1 EPHA2 EPHA3 EPHA4 EPHA5 EPHA6 EPHA7 EPHA8 EPHB1 EPHB2 EPHB3 EPHB4 EPHB6 EPHX2 EPX ERBB2 ERBB3 ERBB4 ERN1 ESD ESR1 ESR2 ESRRA ESRRB ESRRG F10 F2 F7 F9 FAAH FABP1 FABP2 FABP3 FABP4 FABP5 FAP FASN FDPS FER FES FGA FGB FGF1 FGF2 FGFR1 FGFR2 FGFR3 FGFR4 FGG FGR FKBP1A FLT1 FLT3 FLT4 FOLR2 FOLR3 FPGS FPR1 FRK FTCD FXYD2 FYN G6PD GAA GABBR1 GABBR2 GABRA1 GABRA2 GABRA3 GABRA4 GABRA5 GABRA6 GABRB1 GABRB2 GABRB3 GABRD GABRE GABRG1 GABRG2 GABRG3 GABRP GABRQ GABRR1 GABRR2 GABRR3 GAD1 GAD2 GADL1 GAK GART GATM GBA2 GCAT GCSH GGCX GGPS1 GGT1 GJA1 GLDC GLO1 GLRA1 GLRA2 GLRA3 GLRB GLRX GLRX2 GLUD1 GLUL GLYAT GLYATL1 GLYATL2 GMPS GNG2 GNMT GNPTAB GNRHR GOT1 GOT2 GP9 GPBAR1 GPER1 GPR18 GPR35 GPR55 GPRC5A GPT GPT2 GPX1 GPX2 GPX3 GPX4 GPX5 GPX6 GPX7 GPX8 GRIA1 GRIA2 GRIA3 GRIA4 GRIK1 GRIK2 GRIN1 GRIN2A GRIN2B GRIN2C GRIN2D GRIN3A GRIN3B GRK1 GRK2 GRK4 GRK7 GRM1 GRM2 GRM3 GRM5 GRM6 GSK3B GSR GSS GSTA1 GSTA2 GSTA3 GSTA4 GSTA5 GSTK1 GSTM1 GSTM2 GSTM3 GSTM4 GSTM5 GSTO1 GSTO2 GSTP1 GSTT1 GSTZ1 HAGH HBA1 HCAR2 HCAR3 HCK HDAC1 HDAC10 HDAC11 HDAC2 HDAC3 HDAC4 HDAC5 HDAC6 HDAC7 HDAC8 HDAC9 HDC HIF1A HIPK1 HIPK2 HIPK3 HIPK4 HLCS HMGCR HNMT HPGDS HRH1 HRH2 HRH3 HRH4 HS3ST3A1 HSD11B1 HSD17B1 HSD3B1 HSD3B2 HSP90AA1 HSP90B1 HTR1A HTR1B HTR1D HTR1E HTR1F HTR2A HTR2B HTR2C HTR3A HTR3B HTR4 HTR5A HTR6 HTR7 HUNK IDE IDO1 IFNG IGF1R IKBKB IKBKE IL1B IL3 IL5 IMPA1 IMPA2 IMPDH1 IMPDH2 INHA INPP1 INSR INSRR IRAK1 IRAK3 IRAK4 ITGA2B ITGAL ITGB2 ITGB3 ITK JAK1 JAK2 JAK3 JUN KARS1 KCNA1 KCNA3 KCNA5 KCND2 KCND3 KCNE1 KCNH2 KCNH6 KCNH7 KCNJ1 KCNJ11 KCNJ12 KCNJ3 KCNJ5 KCNJ6 KCNJ8 KCNK1 KCNK2 KCNK3 KCNK6 KCNK9 KCNMA1 KCNMB1 KCNMB2 KCNMB3 KCNMB4 KCNN1 KCNN2 KCNN3 KCNN4 KCNQ1 KCNQ2 KCNQ3 KCNQ4 KCNQ5 KCNT1 KDM1A KDM4E KDM5D KDR KIT KYAT1 KYAT3 KYNU LCK LCT LHCGR LIAS LIG1 LIG3 LIMK1 LIMK2 LIPF LIPT1 LPA LRAT LRRK2 LTB4R LTC4S LTK LYN MAOA MAOB MAP1A MAP2 MAP2K1 MAP2K2 MAP2K3 MAP2K4 MAP2K5 MAP2K6 MAP2K7 MAP3K1 MAP3K11 MAP3K12 MAP3K13 MAP3K15 MAP3K19 MAP3K2 MAP3K20 MAP3K3 MAP3K4 MAP3K7 MAP3K9 MAP4K1 MAP4K2 MAP4K3 MAP4K4 MAP4K5 MAPK1 MAPK10 MAPK11 MAPK12 MAPK14 MAPK3 MAPK7 MAPK8 MAPK9 MARK2 MARK3 MAST1 MATK MCCC1 MCCC2 MDH2 MELK MERTK MET METAP2 MGAM MGLL MGST1 MGST2 MGST3 MIF MINK1 MKNK1 MKNK2 MMAA MMAB MMACHC MMP2 MMP9 MMUT MOCOS MPO MST1R MT-CO2 MT3 MTHFR MTNR1A MTNR1B MTOR MTR MTRR MUC2 MUSK MYLK MYLK2 MYLK3 MYO3A MYO3B MYT1 NCOR1 NDUFC2 NEK11 NEK2 NEK3 NEK5 NEK7 NEK9 NEU1 NEU2 NEU3 NFKB1 NFKB2 NFS1 NGF NIM1K NISCH NLK NNMT NOS2 NOS3 NPBWR1 NPC1L1 NPM1 NPPB NPSR1 NPY1R NPY2R NQO1 NQO2 NR0B1 NR1H4 NR1I2 NR3C1 NR3C2 NT5C2 NT5E NTRK1 NTRK2 NTRK3 NTSR2 NUAK1 NUAK2 OAT ODC1 OGFOD1 OGFOD2 OPRD1 OPRK1 OPRL1 OPRM1 OXSR1 P2RX1 P2RX4 P2RY12 P3H1 P3H2 P3H3 P4HA1 P4HTM PAH PAK1 PAK2 PAK3 PAK4 PAK5 PAK6 PAM PANX1 PBRM1 PC PCCA PCCB PCSK7 PDE10A PDE11A PDE1A PDE1B PDE2A PDE3A PDE3B PDE4A PDE4B PDE4C PDE4D PDE5A PDE6C PDE6D PDE6G PDE6H PDE7A PDE7B PDE8A PDE8B PDE9A PDGFRA PDGFRB PDPK1 PDXDC1 PDXP PGA3 PGD PGR PHKG1 PHKG2 PHYH PHYKPL PI4KB PIK3C2B PIK3C2G PIK3R1 PIK3R2 PIK3R3 PIM1 PIM2 PIP4K2C PIP5K1A PIP5K1C PIPOX PKMYT1 PKN1 PKN2 PLA2G1B PLA2G2A PLA2G2E PLA2G4A PLA2G6 PLA2G7 PLAT PLAU PLCL1 PLD1 PLD2 PLEKHA1 PLG PLK1 PLK2 PLK3 PLK4 PLOD1 PLOD2 PLOD3 PLPBP PNLIP PNP PNPO POLA1 POLA2 POLE POLE2 POLE3 POLE4 POMC PON1 PPARA PPARD PPARG PPAT PPIA PPP3R2 PRDX5 PRKAA1 PRKCA PRKCB PRKCD PRKCE PRKCG PRKCQ PRKD1 PRKD3 PRKG2 PRLR PRNP PROC PROS1 PROZ PRP4K PRPF4 PRUNE1 PSAT1 PSMB1 PSMB2 PSMB5 PSMD1 PSMD2 PTAFR PTGDR PTGDR2 PTGER1 PTGER2 PTGER3 PTGER4 PTGFR PTGIR PTGIS PTGR2 PTGS1 PTGS2 PTK2 PTK2B PTK6 PTPN1 PTPN4 PTPRE PTPRS PYGB PYGL PYGM QPRT RAF1 RARA RARB RARG RARRES1 RBP1 RBP3 RBP4 RDH11 RDH12 RDH13 RDH14 RDH5 RDH8 REN RET RETSAT RHO RIOK1 RIOK2 RIOK3 RIPK1 RIPK2 RIPK4 RLBP1 RNASE1 RNASE3 RNASE4 ROCK1 ROCK2 RORB ROS1 RPIA RPS6KA1 RPS6KA2 RPS6KA3 RPS6KA4 RPS6KA5 RPS6KA6 RPS6KB1 RRM1 RRM2 RRM2B RTCA RXRA RXRB RXRG RYR1 S100A1 S100A12 S100A13 S100A2 S100A4 S100B S100P S1PR1 S1PR3 S1PR4 S1PR5 SBK1 SBK3 SCN10A SCN11A SCN1A SCN1B SCN2A SCN2B SCN3A SCN3B SCN4A SCN4B SCN5A SCN9A SCNN1A SCNN1B SCNN1D SCNN1G SDHD SDS SDSL SEPSECS SERPINC1 SERPINE1 SGK3 SGPL1 SHBG SHH SHMT1 SHMT2 SI SIGMAR1 SIK1 SIK2 SIK3 SLC10A1 SLC10A2 SLC15A2 SLC19A1 SLC22A1 SLC22A11 SLC22A2 SLC22A3 SLC22A6 SLC22A8 SLC29A1 SLC47A1 SLC47A2 SLC5A1 SLC5A11 SLC5A2 SLC5A4 SLC6A15 SLC6A2 SLC6A3 SLC6A4 SLCO1B1 SLCO1B3 SLCO2B1 SLK SMO SMPD1 SNRK SOAT1 SPTLC1 SPTLC2 SPTLC3 SRC SRD5A1 SRD5A2 SRMS SRPK1 SRPK3 SRR SST SSTR1 SSTR2 SSTR5 STAT5B STK10 STK16 STK17A STK17B STK24 STK25 STK26 STK3 STK32A STK33 STK35 STK36 STK38L STK39 STK4 SULT1E1 SULT2A1 SULT2B1 SV2A SYK TAAR1 TACR1 TACR3 TAOK1 TAOK2 TAOK3 TAT TBK1 TBXA2R TBXAS1 TCN1 TEC TEK TESK1 TGFBR1 TGFBR2 TGM2 TH THNSL1 THRA THRB TIE1 TK1 TLK1 TLK2 TLR7 TLR8 TLR9 TMLHE TNF TNFSF11 TNFSF13B TNIK TNK1 TNK2 TNKS2 TNNC1 TNNC2 TNNI3K TOP1 TOP1MT TOP2A TOP2B TPCN2 TPH1 TPMT TPO TPSG1 TRPA1 TRPM2 TSPO TSSK1B TTK TUBA1A TUBA4A TUBB TUBB1 TUBB4B TUBD1 TUBE1 TUBG1 TXK TXNDC12 TXNRD1 TYK2 TYMS TYR TYRO3 UCK2 ULK1 ULK2 ULK3 VCAM1 VEGFA VKORC1 VKORC1L1 VRK2 WARS1 WARS2 WEE1 WEE2 YES1 ZAP70
